Paper: PMC11801220 (part 4 of 4)
Gene lists read by software from the paper's tables and supplementary files (Rummagene). Names were converted to human gene symbols, whatever the organism studied; row order is not kept.

Column: NIHMS2038999-supplement-16.xlsx-Exc-NTS-gene
Genes (354): NTS AFF3 ST8SIA6 VAV2 TAF4B CACNA2D3 SLC24A3 PHYHIPL PAX8 ACACA ANK3 ALK TLK1 CSMD2 KCNH1 PTPRM NTNG1 CCDC6 CALB1 THSD7A AR WLS ENC1 PREP OSBPL10 AAK1 HTR2C TSHZ2 TENM1 FGF14 AKAP6 FAM184A ETV6 CACNA1G SGCD NELL1 NKAIN3 ATP2B1 KCNIP1 CDK17 RYR3 SPARCL1 SREBF2 FRMD3 GABRB1 NEDD4L RNF150 ETS2 SYNDIG1 CNTNAP2 PPFIA2 KIF26B C11orf87 DMD SAMD4A MLLT3 EGFL6 PEAK1 RTN4RL1 PID1 KCND2 DAAM1 HCN4 GRIK4 GRM1 FAM78B OSBPL1A ZBTB40 PTPRK RALGPS2 OPRM1 CNTNAP4 CMPK2 ANKRD28 MAST4 SV2B HS6ST3 GABRA2 NIM1K PLEKHA5 BACH2 TBL1XR1 CACNA2D1 ANK2 ITGB8 CLSTN2 MAGI2 CHRM2 KIAA1217 GLRA3 B3GAT1 THSD7B ELMOD1 MGAT4C NRXN3 PCDH9 ZMAT4 RPH3A KALRN VSTM2L TIMP2 CADPS2 TRPM6 PDZRN4 ARHGAP20 CCND2 SLC6A1 CIT ANKH CDH18 SIPA1L1 ZFPM2 USP29 KCNAB1 PLCB1 SYNPR COL11A1 PTPRN2 GNAS LTBP1 ELMO1 ZDHHC14 ZC2HC1A SORL1 ATP2B2 STIM1 DPYSL3 VSNL1 GRID2 EPHB1 ESR2 POPDC1 SYN2 SPHKAP PPP2R2B KLF7 PTCHD4 CRTAC1 KCTD8 ANO6 CEP85L MCCC2 DLG1 TSHZ3 STAMBPL1 DPP10 NWD2 NCAM2 CACNG4 DACH2 SPAG17 MAGI1 TMEM178A ZNF804A ALPK3 TMEM117 SLC24A4 TIMP3 SEC24B SCG2 LRTM1 SPOCK3 PLD5 MAP4K3 CALM1 TGFB2 STAC KIAA0930 SLC4A10 CTNNBL1 FRMD5 KHDRBS2 PCSK2 SHC3 LRRTM3 MAOA NYAP2 KIRREL3 PTPRT KCNC2 CNTN5 BCAT1 KCND3 KCNMB2 PGBD5 PTPRD MAN1A1 SEMA3E GRIA4 EPHA5 SLC35F3 MBNL2 HOXB6 GRID1 CACNB4 OLFM3 SLC4A8 CCDC186 GRIN3A SMYD3 GLCE CELF2 RYR2 ARL15 TGFBR3 GABRA5 GRIA2 ZNF804B DSCAML1 NDST3 LRP1B STAT4 EPB41L2 SLC35F4 CALN1 TMEM132D SYNE2 DGKB TMEM131 RALYL GDAP1 USP47 GSG1L GALNT13 OTOF CCDC158 CAMK1D KCNMA1 CSMD1 GPC5 CLVS1 PRKG2 ARL6 PLCH1 PTPRR PCDH8 GABBR2 SORCS1 HS6ST2 NXPH1 PTPRO BCL11A NR3C2 KCNH5 LGI1 SGCZ MAP4K5 ZBTB44 PIP5K1B CDH2 AHI1 ZNF385B CAMK4 SMARCA2 CPNE9 BCL2 CNTN6 NLGN1 ATP2B4 CGNL1 GALNTL6 GRIK2 EXT1 NHSL2 OLFM1 NIN FRY ADAM29 DGKK SDC2 SLC8A3 ATP10A CADM2 UPF3A PTPRE UNC5D ANKRD55 MCTP1 DLGAP2 SLCO3A1 PLXNA4 PEX5L TTC39B DPP6 GABRA4 HECW1 PCDH15 MED12L ADCYAP1R1 INF2 POU2F2 PAM GOLIM4 PTPRF GRM8 SCG5 DAPK1 SEMA6D KIAA1958 KCNIP4 ADAMTSL1 PON2 SHISA9 SYN3 NPPC TTC5 STXBP5 HS3ST5 PLPPR1 KCNQ5 PKIA SATB1 ST6GAL1 CBX1 PLXNA2 ADGRL3 LRRTM4 NPSR1 TASP1 BCL11B SLMAP FRAS1 ASTN1 GPHN GALNT14 CNTN3 TLE1 PDE10A IL7 ADCY8 MAPK4 TBC1D4 GRIA3 LRRC3B HOMER2 PARP1 CADM1 CACNA1D DLG2 FSTL5 CDH4 PAPSS1 CHL1 TNS3 FGFR1 LURAP1L SCN1A GRIA1 CCSER1 CA10 C1QL3 SOX11 ADCY5 LINGO2

Column: NIHMS2038999-supplement-16.xlsx-Exc-SNTB1-gene
Genes (310): NRIP3 NAV2 DLGAP2 SGCZ MGAT4C DACH1 SLC35F3 ADAMTSL1 KCNIP4 PTPRK ANKS1B KCNH5 PLD1 TBC1D4 PDZRN4 THSD7A TMEM132D BRINP3 AGBL4 AFF3 UNC5B NKAIN3 DAB1 ANK3 HSD17B12 NRCAM COLGALT2 ADAM23 TEX15 NLGN1 PCMTD1 ATP2B1 SYT1 GABBR2 FGF12 UBE2E2 MAGI2 LMTK2 HS3ST4 SYN2 KCNC2 CSMD3 GABRB3 SPIDR GRIA3 PKNOX2 PDZD2 ERC1 ZEB1 KCNMA1 ENDOD1 PDE3B CHRM3 FNIP2 CPNE8 AK5 ANO3 CDH8 DGKB LRRC7 CSMD1 EPHB6 SLC6A1 FGF14 EPHA6 RGS7 NRG3 B3GALT1 NALCN KCNQ5 FAM222A GRID2 GNAL SIDT1 OPCML VSTM2A LNX1 TIMP3 EPB41L2 NKAIN2 NECAB1 OSBPL8 RGS9 INPP4B MDGA2 SST LRRTM3 SLC6A7 ARFGEF1 MAN1A1 GRM7 TENM2 DSCAML1 DOCK11 ABLIM2 OTUD7A BCL11B CDC42BPA PRKCA SORBS1 MMP16 ERC2 PEX5L DYNC1I1 NEGR1 ADARB2 RHBDL3 BAALC ADCY2 GPHN TMEM132B LINGO2 HTR2C DNAH5 IL1RAPL1 SAMD4A DOK6 LAMA4 ATP8A1 KCTD16 ZNF248 GRK5 MAGI1 ADAM22 ZMAT4 MYCBP2 CAMK1D SYNPR COL25A1 KCNK10 BBX KCNT2 RNF157 PCDH15 HS3ST5 GSG1L CDK6 SPOCK3 PTPRM ZBTB20 OSBPL10 CNTNAP2 PTPN21 KCNIP1 TRHDE SNTB1 PENK DNAH9 GLRX SEMA6D CDK17 GPC6 LPP GPC5 FRMPD1 NWD2 DLG2 SV2B PTPRB GRM1 SEL1L3 CLSTN2 FSTL5 SPEF2 MSI2 LRRTM4 GNAS CDKL4 AHI1 FGFR1 SORCS1 SEMA6A PLD5 PRKCG ARL15 GRIP1 ATP2B2 GRIK2 STAC EFR3A PLCH1 CLSTN3 ZNF804B LGI1 SPHKAP GPCPD1 BCL11A ANO6 SRGAP3 FAM184B CALB1 DNM3 OLFM3 KIRREL3 NETO2 CCDC88A CNTNAP4 TBC1D30 SNCAIP GARNL3 SNTG1 DTNA MRAP2 RGL1 HS6ST3 ADGRB3 PRICKLE1 MAP1B NR2F1 ST3GAL6 AREL1 KIAA1217 CD47 CGNL1 DPYSL5 PALLD KCND2 MTF2 CACNA1C RAPGEF5 CTTNBP2 PTPRR LRTM1 PURG ANO4 NEDD4L PLPPR1 LHFPL3 SHC3 LRRC49 SIPA1L3 VWC2 SETBP1 LIPC DCC PRR16 STK39 CTNNA2 CACNA1I RGS7BP PPP1R12B ABCC1 DPP10 RBFOX1 EPHA8 PRKCB PTPRT SMYD3 PARD3 CDH13 COL11A1 GRIN3A KIF26B PLEKHA5 CNTN4 PPFIA2 GUCY1A2 IAH1 TEAD1 CADM1 PTBP3 MPPED2 NCAM2 OTOF SLC4A7 APP MCTP1 ATP8B4 CDH18 KIRREL1 SLC44A5 KCND3 EDIL3 ARHGAP32 PTCHD1 KCNH8 SH3BGRL UBASH3B MYOCD CNTN5 NECAB2 MCTP2 SYN3 CA8 DGKG SCN7A MORC1 SUSD4 CFAP69 GRIA2 LEMD3 CSGALNACT1 CACNA2D3 PLPP4 GRIA4 ZNF385B PLCB1 EPHA10 MYO9A MAP2 CDK14 IGF1R SDC2 TMEM132C AMPH SLC24A3 ASAP2 SERPINI1 PLCB4 COL23A1

Column: NIHMS2038999-supplement-16.xlsx-Exc-PBX3-gene
Genes (271): STK32A CENPT EPHA8 PID1 PASK ACSL3 CNKSR2 PDE3A KCTD8 C1orf21 SNX24 MAP2K4 COL1A2 STX4 SLC5A8 TMEM65 PLD5 LIMK1 NMD3 PTPRK PARM1 SEMA6D ATRNL1 GPM6A SHISA9 FBXL17 SLTM SNX25 GFRA2 DAAM1 SORCS3 STAC2 FAM219A COPA AHI1 CFAP58 KDM4C MAP2K3 PLCE1 SH3RF1 GRIP2 NFASC SYT10 MMP17 DISC1 GALNTL6 NRP1 TMEM164 IGSF9B NDST3 TLN2 BCL2 PAX2 ADAMTSL1 RNF152 VWC2 ATP6V0A1 GLRA1 PTGFRN AKAP12 CHRM3 ARL15 SPRED2 PTGER4 PDE4B EBF1 MDGA2 TRPV3 RORA OLFM1 MGLL CA10 ZMYND8 ANTXR1 FAM43A LYPD6 KCNIP1 GRIK1 ANTXR2 KCNQ5 PCDH15 DDHD1 RYR3 NRG3 LDB2 PDE11A ERBB4 ITPR1 HLF MROH1 DOCK4 GPR158 ZNF804B SNAP25 NAV3 FNBP1L ZNF462 XKR6 LIMA1 TACR1 OPHN1 HS3ST4 NDFIP1 CPNE5 PDZRN3 NTM PTPN5 BDNF THSD7B ATP1B3 PXYLP1 SYT1 TNFRSF21 SPSB4 PARD3 ST6GALNAC5 FAF1 SLC35F4 KAZN NPPC SKAP1 PCBP3 SYT7 DLGAP1 PRUNE2 GATAD2B CUX2 ARHGAP6 TMEM255A CPM KIF13B CACNA1C CBARP SCN9A KCND3 GPC5 ADRA2A SLC47A1 MEIS2 FREM1 CACNA2D3 PTPRD CDH4 RASAL2 TCF12 ENC1 CAPN1 POLE PDE9A PTDSS1 PCSK2 UNC5C ROR1 NTNG1 RUNX1T1 TET3 PBX3 OSBPL8 PTCHD1 CCDC85A PRICKLE2 UNC5D RFX8 KIF21A TRPM3 PHF3 TSPAN18 PLEKHG5 CAPN15 SLC9A9 EDNRB SV2B ANKFN1 RAB3C GRM3 PEAK1 DCN GRM7 NFIA WDR37 FRMD4B SDK1 SLC24A2 TMEFF2 RORB KIRREL3 NXPH1 SEZ6L GRIA2 PFKP SPOCK1 HPCA ARHGAP18 NRXN3 ACOT7 B3GALT1 PPP1R13B STIM1 CTNND2 SOX5 PRDM8 EBF2 MYO5B GDA CHST8 RBMS3 GRIA1 ZFPM2 NOTCH2 KCNIP4 ECHDC2 LUZP2 RBFOX1 CDH23 MDGA1 CSMD1 SLC38A1 CCSER1 NWD2 GABRB3 STK40 SLC1A2 GRIN2A SPTAN1 TSHZ2 DOCK8 WIPF3 C8orf34 LIN28B IGSF3 FARP1 PLCB1 KIRREL1 ITGA7 SSBP2 RHOJ MGAT5B PYGB NCAM1 PDCD4 TCF4 ANK1 RGL1 LRFN2 P3H1 CNTFR NFIX HCN1 ADGRL3 MCTP1 GRIK2 SLIT2 CTTNBP2 ZMAT4 CDH8 CDH18 FAT3 DACH1 MGAT4C HOMER1 TMX3 PLAT SATB2 GLRA2 NDEL1 WDR11 LHFPL3 GRM1 GALNT14 RGS6 PTPRO

Column: NIHMS2038999-supplement-16.xlsx-Inh-CACNA2D3-gene
Genes (384): RSRP1 ZBTB20 HCN1 PTPRD MAPK4 ELFN2 MAML2 PDE11A MAF ADCYAP1 KALRN CTNND2 C1QTNF4 AGPS MAP3K5 PLCL1 MAN1A1 GSG1L EFR3A AKAP1 CORO6 SYT5 CDH3 ELAVL3 KHDRBS3 PPARGC1A PLCB4 CDS1 GABRA2 ASIC2 LGI2 GAS7 DAB1 SNED1 ARHGAP21 ZRANB2 ADAMTS17 GPC5 ID2 PRLR STAMBPL1 CNKSR2 GYS1 RNLS TSHZ2 KLHL1 NEDD4L SLC36A1 RGS7BP EPB41L4B CDH20 SLC1A2 TENM3 INVS DEPDC5 DYM NELL1 ASAP1 CRADD CPA6 TTC23L CALB1 CAMK4 SST TNFRSF19 NPTX1 BRINP2 PTPRE ARHGAP28 PLCB1 GABRB1 SCAPER MICU1 PAM OPHN1 PIP5K1B NKAIN3 PENK LRRC4C TMTC2 CLMP ADGRV1 SPARCL1 FAM20A PRKCG KCNMB2 KCNIP4 CELF5 TANC1 SYT7 ORAI2 UGP2 ENOX1 ATP1A3 TMEM132D SHISA9 TLL1 IL1RAPL1 SERPINE2 DRC11 RFC3 STK32A NALCN SCG2 AK5 ITGA8 DLGAP2 PRR16 CTNNA3 MSR1 CNTNAP4 CACNA2D3 DGKH PLCXD3 EXT1 CHST7 SNRNP48 ECHDC2 TCF4 HUNK TRPC7 HIP1 LTBP4 MAML3 ARPP21 GALNT16 ZNF618 CDH13 SPTAN1 CDHR3 AUTS2 SLC4A3 ERBB4 FRMD5 SYT9 PTPRK ABCC8 CPNE4 TRHDE STX6 DAPK1 DPYD SPOCK1 BICC1 ITPK1 ABCA5 CPNE5 CABLES1 SLC8A2 SLC24A4 ARHGAP6 KIRREL3 GRIN2B HM13 SPATS2L SHISA6 EHBP1 CRTAC1 PREX2 SYN2 KCTD12 MEIS1 FRY LARP1 MOB1B ARHGEF11 MITF EFNA5 ABCA9 VAT1L UNC13C HERC1 CIT SPOCK3 SLC9A9 HPSE2 MYO3A ASIC1 MYRIP ARHGAP15 ABCA6 PDSS1 PLD5 NDST3 NDRG4 STXBP5L GRM3 ABI2 CNTN3 DPP10 CFAP54 ERC2 PFKFB3 PPM1E ESRRG HIPK2 PAX2 PTPRZ1 CACNA2D1 TMCC3 DPF3 ADARB1 PAPSS2 PRKG2 SLC17A6 ADARB2 RTN4RL1 CAMKV CEP83 SLAIN1 TMEM47 CEP112 ATP1B3 ELAVL2 BAIAP2 NSG2 TMEM163 PEX5L MYO3B BRD9 ADGRB3 EBF3 PTPN3 KIAA1755 CPNE8 CDH8 ZMAT4 GABRG3 ST3GAL3 BAIAP3 SLC2A13 ADAM23 EBF1 PRKG1 ARHGAP26 UTRN CSMD1 PPFIA2 DGKI KIAA1671 CDH12 PRMT8 SEMA3E FGF14 SORCS3 ATG7 ROBO2 RGS6 CSMD2 STXBP6 HTR1F ZNF462 B3GAT2 PPP3CA RORA PTPRF LPAR1 PTCHD4 TESC KCTD8 CHRM2 CACNB2 OGT APBA2 PCSK5 DOCK11 MYH10 SSBP3 SSBP2 GABBR2 ZBTB16 HRH1 KCNT2 RALYL SH3D19 STK10 GALNTL6 PDZRN4 DOCK4 PRKD1 FUT8 LPGAT1 RELN NRXN3 SEMA3C KLHL32 EPHA6 LDB2 ELFN1 CTTNBP2 CACNG2 ANKFN1 NDRG3 PCCA KCNAB1 DENND2A GRIP2 HS3ST4 CCDC30 SORL1 ASTN2 GAP43 LMX1B MTUS2 GAD2 GALNT13 SAMD3 IL1RAPL2 CTBP2 ZFHX4 KCNJ6 PDE4B LIFR SYT16 ZNF385B PFKP GNG4 BTG1 SLC6A1 NBEA GRIK1 CELF2 HAP1 VWC2L KLHL29 CHCHD3 MYO16 FAM234B GHR NFIB CACNG4 NR2F1 GFRA1 NIPAL2 TENM4 NRG3 ADAM12 GARNL3 PKP4 SUSD4 ABAT SYT2 CDH7 PLPPR5 SPHKAP EPHA5 FAIM2 ADGRL2 LRRK1 TMEM132B DSCAM RTN1 NELL2 WIPI1 EPB41L1 PLAGL1 ARID5B NKAIN2 PLPP4 PARP8 FNBP1L SYT10 ZNF804A GRIA4 GABRB2 EPHA10 NR3C1 CABP1 MCC GAD1 APC SIPA1L1 MROH1 GREB1L CTNNA2 NEK1 TMEM178B GRM8 PTPRN2 MGAT5 SPECC1 GRIA2 KCNIP2 SOBP

Column: NIHMS2038999-supplement-16.xlsx-Inh-SORCS1-gene
Genes (252): OLFM3 SRGAP1 CAMTA1 AHI1 RELN L3MBTL4 EBF2 SHISA6 GDPD1 SYT10 PDE11A KCNQ5 DYSF PRKCA SLC35F1 HACE1 SSBP2 ABCG8 GALNTL6 KCNT2 SPOCK1 DLGAP1 GRM1 DOCK8 ADARB2 ATP2B2 AUTS2 KCTD8 DCC SYNPR GRIA3 RUNX2 MEI1 MICAL2 FADS6 PDZD7 CRIM1 EXTL2 CLEC2L PDE1C HPSE2 ARHGEF28 MYO16 ZEB2 SNRPN KALRN MAML2 FHOD3 SORCS1 ADAMTS3 CPNE8 SH3RF3 CALB1 MTSS1 USP29 ARMC5 PTPRM ADCY8 PIK3CB DPYSL3 CLSTN2 PRKCG EPHA10 PCDH15 ENPP2 SACS RALYL SLIT1 KHDRBS2 PDE4A GRIK1 CACNG5 ZNF804B GREB1L FBXL2 IDE PPFIA2 TBL1XR1 LMX1B STK32A PLA2R1 TANGO2 ASIC2 RAB3C RASSF5 DACH2 DAB2IP DACH1 ZDHHC2 SCN3A KCNIP4 STX1B ZBTB16 CNTNAP4 SV2C RASGRF2 GPR158 FNDC3A PARD3 CACNG3 GABRG3 CDH22 MAP3K1 CDH12 CFAP54 MAP2K5 RAMP1 PDE4B VWA5B2 TSHZ2 RAI14 DGKG CNTNAP2 OTOF SYT2 SPHKAP IL1RAPL1 MAML3 NIPBL ELFN1 ARNT2 SPATS2 MGAT4C ARSB SFXN5 PRLR NFIA COL19A1 GRM3 C8orf34 ANK3 SMAD3 PSD4 FGF13 CACNA2D1 NAV3 FAM184B L2HGDH MAPK4 CAMK4 GPATCH8 SEMA3C NEGR1 ANKFN1 CADPS2 DNER TJP1 ARHGEF6 CACNG4 NR3C1 PCDH17 PRKG2 CHL1 SNPH MEIS1 KLHL1 HTR1F PTPRD HHAT RHBDL3 TNR UBE2E2 PHACTR2 ATP8A2 ADARB1 HTR2C TMEM132C SCN3B RHOJ PTPRK NDST3 SCN1A RORB CAP2 NTNG1 TACR3 CSTF2 STK39 PLXNA2 NRN1 PTPRN2 TMEM163 ROBO2 FBXL7 GRIA4 KCNIP3 RBFOX1 EBF3 SYT5 SORCS3 EBF1 TMCC3 KCND3 ARHGAP6 ADCYAP1 PLPP4 KCNIP1 AIFM3 MAN2A1 LYST EPB41L4A CPNE4 ATP10A CGN LUZP2 SORBS2 KIAA1217 BEND6 ATP2C1 ANKS6 CAMKV FRMPD1 BAIAP3 LSAMP LDB2 CNTN4 STARD13 SHISA9 C11orf87 TAC1 SLC25A37 SLC22A23 AGPAT4 GLRA1 GIT2 ARPP21 OXCT1 GNAL EPHB1 SYT16 GULP1 ACOT11 SNX7 AGRN SYT9 FHDC1 NPY1R LPCAT4 NELL2 ERC2 KCNH8 KCNMB2 TMEM266 UNC5D SCAPER LDLRAD4 CACNA1I ZNF536 PDE3A SLC17A6 TSPAN18 GABRG1

Column: NIHMS2038999-supplement-16.xlsx-Inh-PDZD2-gene
Genes (154): PEX5L ADARB2 AIFM3 COL19A1 MGAT4C CACNG4 RAB3C MRPL22 DGKH CALN1 TMCC3 LHFPL3 NELL2 R3HDM2 PCDH7 IFT81 ALCAM CTNNA2 GRIK2 SYT16 CFAP54 GRIN2B KCTD8 PRKD1 CSMD3 RPRD1A RORA INPP4B SHISA9 CPNE8 DOK6 CSMD1 PDE10A DDX3X EPHA6 NXPH1 PHACTR2 EBF2 MPPED2 FGF13 DPP6 MSI2 RYR3 MTSS1 CNTNAP4 PPFIA2 GRIA3 ZFAND4 NELL1 KCND3 RYR2 PDE11A SPOCK1 EPHA5 DMD SV2C ARNT2 ARHGAP26 FMN1 OTOF EFNA5 SCN3A KIF26B RANBP17 MEIS1 PLD5 SYNPR RAD51C CNTN4 ROBO1 CAP2 KCNIP4 KCNH7 EBF1 CACNA2D1 EML5 ASIC2 NIN GRM1 TRPS1 ARHGEF28 TENM2 ERBB4 OXR1 SYNE1 CAMKV DLGAP1 SORCS1 EBF3 LMX1B CDH12 CAMK2B CNTN3 TOX SLC4A4 CPNE4 GLRA1 L3MBTL4 ATP2B1 CPLX2 SLC17A6 ANKFN1 DSCAM ARHGAP29 DPYD NAV3 ZEB2 HCN1 NTNG1 GRIN3A MICAL2 RBMS1 TENM3 RHBDL3 ATP11C ENPP2 KHDRBS2 AUTS2 NBEA PDZD2 MAML3 SPARCL1 PLCXD3 PHF10 RELN SNCA NECAB1 UBE2E2 PIK3R1 KCNT2 ST3GAL3 AJAP1 NETO1 KIAA1217 DOT1L PDE4B DNER CAMK1D PLPP4 NEGR1 ARPP21 UBASH3B ASTN2 IL1RAPL1 ZBTB20 SATB1 RIMBP2 PRKG1 LUZP2 GABRB1 CAMTA1 CEP83 CDH7 TSHZ3

Column: NIHMS2038999-supplement-16.xlsx-Inh-NPY-gene
Genes (168): PCBP3 GALNT14 CNTN3 PBX1 HOXC4 SIPA1L2 SNCAIP SH3D19 NIPAL3 GRIN2A HOXA9 RALYL AUTS2 ILDR2 PCSK1 CA10 GALNT13 LRP1B CALB1 RELN RET PPFIBP2 GRM7 MAML3 NEIL1 ZIC1 BCL2 DOCK10 LUZP2 KCND3 ZFHX3 MEIS1 ITPR2 TMEM163 CPNE4 KCNH8 CEP112 PCSK5 NRN1 RORB SEMA3E VSTM4 SPOCK1 ADAMTS16 DPP6 LMX1B KIRREL3 MMP16 PTPRQ ZSWIM5 UBE2E2 SIK3 ZFHX4 PLD5 TENM2 ST7 SSBP2 CACNA1D SEMA6A TSHZ1 VAV3 PDE8B ASB18 SORCS1 RBMS3 SOX5 CDKL5 ANO4 NRCAM GABRA5 CACNA2D1 CELF2 ANO10 RNPC3 FAM184A PCSK2 EPB41L2 ZNF385B KCNH1 ALCAM ASIC2 NYAP2 UBASH3B EBF2 DLC1 MAPK10 ZNF804B RASSF8 PTPRO FRMD6 GNAS NEDD4L CHL1 SLIT2 C8orf34 PPM1E SMARCA2 CDK5RAP2 GPRIN3 FUT8 SH3PXD2A DOCK4 PCCA STAC SYT7 ARL15 GRIK3 PHACTR1 UTRN PDZRN4 SYT1 IRAK1 ADAMTS20 BZW2 HS6ST3 GRIN3A AFAP1L2 EML6 SDK1 SLIT3 LDB2 SLC24A4 CAMKV SPON1 SDCCAG8 FLRT2 PLCH1 ANKRD24 ERBB4 SCN9A HS3ST4 SST TSHZ3 MAGI3 CNTN6 PREX2 PDE1A DCC FBLN7 CNTN5 TENM3 VSNL1 MICAL2 TCF12 FRMD4B KLHL1 BRINP2 NCAPG2 UBAP1L FAM110B RIMS1 SLC17A6 PEX5L MAPK4 CPNE9 ROBO1 OLFM3 FGF12 PDE11A LCLAT1 FRMD4A ADAMTS2 NPAS2 PLEKHA5 INPP4B SUGCT EBF1 SVIL

Column: NIHMS2038999-supplement-16.xlsx-Inh-MEF2C-gene
Genes (247): PTCHD4 KIAA1958 AR MAML3 ASIC2 CPPED1 DENND2C MTUS2 DOCK8 SYNDIG1 VWA3A SYNJ1 MYO16 NTM TSPAN5 GRID2 KHDRBS3 DSCAM MALRD1 TRPS1 PRICKLE2 NXPH1 STXBP5 CACNA2D1 PDE10A STAU2 UBR3 NKAIN3 ROBO2 SLC24A2 PLXNC1 SORCS3 GAB2 ZNF618 PLD5 NIPAL2 COL14A1 NTRK3 RAB27B SST CDH8 APPL2 NCKAP5 ARHGEF9 KCNJ6 B3GALT5 VWA5B2 PHACTR1 UNC80 COL11A1 SHISA9 PENK VSTM2L CAMKMT KCNH8 ROBO1 SAMD3 CSMD2 EXOC4 PDE9A CLSTN2 PTPRF RFC3 PCSK2 INPP4B COL25A1 MAP4K3 ESR1 SRRM2 ZBTB16 PREX2 GRB14 LUZP2 PTN RAVER2 SYT10 CELF2 ARHGAP6 FBN1 PLXNA4 MEF2C RNF144B HSPA13 SYNPR KCNMB4 SRRM4 APP GALNT18 HMCN2 ADAMTS5 MPPED2 TEC EYA2 NEDD4 AFAP1 RCAN2 SERINC1 SYN3 HCN1 RAPGEF2 MAML2 CACNB2 GRID1 CELF4 CNTN4 SNX32 SLC22A17 TRPM3 IGFBP2 SLC6A17 SNTG1 FRZB ATP8B4 CDH18 ACVR2A TXK ADCY5 OTOF RABGAP1L KCNAB1 GRIN1 EBF3 ATP6AP1 CNR1 ADCYAP1 SCN11A LMX1B CCDC149 SORCS1 TNR TSHZ3 PARD3 SLC24A4 UBXN7 SLC6A11 ANKFY1 DPYD EFNA3 NELL2 WDR49 KHDRBS2 KCNN3 SIMC1 SGCD GMDS SMYD2 NPY1R RALYL PCDH15 TENM4 ITGA9 TMCC3 NBEAL1 EPHB1 PLEKHA5 ZNF804B TCF12 FHOD3 ARID3B SORBS2 ITSN1 ANKFN1 RBMS1 AHI1 BAALC ARHGAP26 CHD5 TMEM59L TMEFF2 RSRP1 SIPA1L2 SV2C GSTO2 ZNF536 TMEM132C SOX5 LIX1 ADARB2 SNX9 ZNF521 CADPS2 VWC2 SEMA6A KCNK10 KIRREL3 HELB CTNNA2 DMD PGM2 SLC6A1 NRIP1 TSPAN15 DAPK1 SEMA3D PLCXD2 IFITM10 CA10 ST8SIA1 CBLN2 KLHL29 VPS50 NECAB1 TENM2 KCNIP4 NETO1 PDE11A MAPK4 ALDH1L2 SH3GL2 TPD52 LDLR GRIK2 TMEM163 ERBB4 MEIS1 SLC17A6 LIMA1 GNG4 CPNE4 CFAP54 SLC30A1 EBF1 NIN SERPINI1 PLD1 ROR2 PSAP ITGA4 ANO3 CALD1 PRR16 NR3C1 GNAL PRKD1 CDH13 CALB1 BRINP1 CDH3 SPOCK1 KAZN FRS2 EBF2 TNFRSF19 CACNA1E TNKS MKNK1 SEMA3C

Column: NIHMS2038999-supplement-16.xlsx-Inh-NXPH1-gene
Genes (340): SLC2A6 CTTNBP2 NPY1R MBD2 STAT6 SERINC1 SERPINI1 SIPA1L2 CREG1 NMNAT2 SLC35F1 CLCN5 WDSUB1 ARPP21 KCNMB2 ARHGAP31 NRBP2 VSNL1 GRM1 SREBF2 FRMPD4 NT5DC1 KCNH7 ME3 AFF3 PCDH9 PRKCD SPARC NTRK3 KCNC2 DAPK1 GPR158 CDH11 DMD ARID5B CAMKMT TSHZ3 DOCK5 CACNA1E FGF14 MEF2C CELF2 RPH3A SYT10 SEMA5A VSTM2L NCOA7 LRFN5 PRR16 BAIAP3 DHRS3 SH3RF2 LRP1B MDGA2 NXN FOXN3 ADGRB3 NRIP2 MSRA ASIC2 LRRC4C DLGAP1 SLC44A5 BRINP3 EPHB1 DOC2A PCSK5 SEMA3F NEBL GALNT16 CLSTN3 CUL3 IL1RAPL1 SHISA9 ZNF521 EPHB2 SDC2 ROBO2 SGCD ARHGAP26 CRTAC1 GRID2 GRIP1 NXPH1 PLCB1 LY6H NKAIN2 AK5 PRKCE DNAJC6 CNTN4 GXYLT2 DCLRE1C GAS2L1 NPTX1 RGS10 PTPRD RAPGEF4 SCN1A CLMN ATP1B1 KCNMA1 GBX1 KIT CNTN3 ERBB4 LIG1 ITM2B TRPS1 PDE11A APBA1 DNAH3 GPC5 GULP1 CNIH2 TXLNB GAD1 DNER NOL4 CMSS1 ATRNL1 RUSC2 BACH2 UNC80 BBX NOVA1 STXBP5L MTCL1 MAML2 EBF3 SORL1 FGF12 FMNL2 ASTN2 SEZ6 ODF2 GRIN3A GALNT1 INPP4B GRINA MDN1 DSCAML1 OSBPL3 GRID1 TMEM184B PDE1B SEMA3E LUZP2 GREB1L PRKCB ACSL3 CACNA1D SUSD4 FRMD4A NEDD4L RBM25 CA10 RAP1B PLEKHD1 CSPP1 SERPING1 UNC5C ANKRD6 SLIT2 PAM UNC5D PDE4B DAB1 TOX CHSY3 NTNG1 CUEDC1 PCSK2 TRPM3 FAT3 KCND3 PPM1E SYT6 GSG1L PTPRF HS6ST3 MSI2 PTPRZ1 RHBDL3 FLRT1 LTBP1 PCP4L1 CCSER1 TNKS CELF4 TBC1D8 MMP16 UNC13C FNIP2 ABLIM1 KLHL1 RTN1 NWD2 PDE4D NYAP2 LAMA1 BCL11B NT5M SYT4 FRZB SALL3 ZDHHC14 SYNDIG1 SLC30A1 PLEKHH2 MTMR10 CABP1 FHOD3 GABBR1 GPR180 CHRM3 SRRM3 ALK EYA3 SV2A DGKB ZNF804A GRAMD2B SYT7 EBF2 CACNB2 POU2F1 MAPK4 NCALD SYT1 GALNT18 RORA KCNAB1 SNX29 SLC6A1 MAPK10 RAPH1 LRRC1 MAGI2 B3GALT1 LUC7L2 LMX1B NRCAM VAV2 CDH13 STK32A DYNLL2 MGAT5B TNFRSF19 CACNA2D3 PARD3 GRM5 RECK PIK3CD NQO1 FSTL5 CACNA2D1 SLC16A10 CNTN5 RORB PCDH7 RYR2 SNTA1 PTPRS CNTN6 SLC6A11 NAV3 SLC7A14 STAC PLD5 RYR3 SYNDIG1L P2RY1 TCERG1L MGLL ATP1A2 TMEM132C SCG2 RASAL2 KCND2 MEF2A KCNQ3 MAN2A2 PIP5K1B TMEM255A KANK1 MBOAT2 CTSC SCARB1 PHACTR1 DSCAM HIF1A PCDH15 SOX5 GALNTL6 RCAN2 PRKAG2 FNDC1 DYNC1I1 NGEF NPAS2 RABGAP1L TMEM178B NPEPPS NAV2 RUNX1T1 SYT11 SORBS2 PPFIBP2 EID2 MEIS1 FSTL4 KIAA1549L HS3ST5 TRPC5 GSAP DGKI RAP1GAP2 LDB2 DKK3 MAML3 FRK SORCS1 GUCY1A2 RNF152 CPNE6 PRKCQ NUP93 SERPINE2 TTYH1 PRICKLE2 BCL11A LHFPL6 LGI1 NECAB1 WDR47 SHANK2 UNC13B C8orf34 EPB41L3

Column: NIHMS2038999-supplement-16.xlsx-Inh-PDYN-gene
Genes (308): PBX1 PTCHD4 PPFIA2 FAM20A AK5 CTNNA2 CALB2 GREB1L DACH2 UNC13C HECW2 ADAMTS16 MAGI3 ARPP21 SGPP2 ATXN1 GRIA2 SH3RF3 HS3ST4 SOX5 PCSK2 GFRA2 ADGRV1 PTPRM RERG ACTN2 GPRIN3 MAPK4 ADCYAP1 SCG3 SVIL TRIOBP CHSY3 TMCC3 TENM1 KIRREL3 CDH13 MAGI2 TMEM9 MAMLD1 PIANP LIN7A LDB2 TTC28 IPCEF1 RGS6 NR3C2 GRM3 APBA1 TENM2 PRDM11 NXN EEPD1 ADGRL3 TRIM2 CDH4 SYNE1 SLC17A6 CDH6 DLG2 PRKCA ITM2C OTOF HTR2C NTRK3 TMTC1 ZNF536 PRRC2C FAM184A GPM6A EPB41L4B HS3ST5 MAML2 TMEM163 SHISA6 CALB1 ATP11C ZFPM2 BMP7 ROBO2 LRGUK NAV2 KCNMA1 KCNH8 DCXR RGS7 BLCAP SORCS3 ZBTB16 LRP6 HCN1 TMTC4 IQSEC3 ABCG1 KCNH5 LRRC4C PIP5K1B BCL2 B3GAT2 ARHGAP6 MCTP1 SCN1A KCNT2 PTPRN2 KCNN3 FAM163B CDH8 UBASH3B ALCAM CHRM3 OXR1 CCSER1 TENM4 ABLIM1 SCG2 TRIO MAP3K5 NOS1 SYT14 CHST8 ZEB2 ITGA11 SPOCK2 CORIN DCC VSNL1 ZNF521 CSMD3 FUT9 EBF2 TMEM255A PHACTR1 PRKG2 FMNL2 SLITRK5 ASTN1 PARM1 ARHGAP20 EPHA5 KCNG2 SYNPR PRKCB SLC7A14 MTM1 AIFM3 DPP6 B3GLCT GABRA5 ANO4 HTR4 GRIN2A CAMK1D MEIS1 SGCD PCDH8 ATP8A2 GFOD1 CHRM2 FRMPD4 MAN1A2 EPHA3 SSTR1 PITPNM3 IGSF8 SSBP2 HSPA12A PCDH15 COL16A1 DSCAM EFR3B CSMD1 NHLH2 PLXNC1 GUCY1A2 ARNT2 PIK3IP1 SH3D19 SLC1A1 KCNJ3 RHOBTB2 RADIL PPM1H SEMA3A GALNTL6 CDK14 RTN4RL1 CNGB1 ANO5 GRIK1 PLCE1 GSAP MAN2A1 FLRT2 PTPRK SKOR1 SLC8A1 WASF3 FAM135B DYNC1I1 ACP2 CACNA1A C8orf34 NEDD4L PLCB4 CRIM1 MDGA2 BRINP3 NBL1 ADRA1A ENOX1 ATRNL1 PBX3 TLX3 FARP1 LIMCH1 XYLT1 TCF7L1 CCK NKAIN2 NRN1 NWD2 PGR EDNRA SLC35F4 TMOD1 UNC5D KANK4 GK5 SYN3 ELFN1 PKNOX2 SEMA3C TSPAN33 RELN SCRG1 SORL1 GRIK2 FRAS1 DACH1 SERTAD4 CHST9 P3H2 LY6E OSBPL10 PRELID2 RELL1 VSTM2L TRIM67 SNTB1 GRID1 LAMA2 GRIN3A CACNA2D1 SGCZ AFF3 SLC2A13 EDIL3 PLXDC2 DNER NELL2 LHFPL3 KCNC2 NFIB OPCML ELMOD1 ST6GAL1 C11orf87 CUX1 RUNX1T1 LRP1B ERBB4 PDE10A PDE3A COL4A5 CPNE8 THRB RIN2 RREB1 ADCYAP1R1 SPATS2L ATP10A TMEM132C CNTRL ARHGDIG PTPRD FSTL4 NEGR1 CA10 SLIT3 SNTG1 ANK1 PLXNA4 DOCK8 FADS1 NRXN3 PDE4B FSTL5 HCRTR2 ZMAT4 RPH3A ARHGAP15 MTUS2 SLC24A3 RORA BACH1 NELL1 TNIK PDZD2
